Paper: PMC13236917
Gene lists read by software from the paper's tables and supplementary files (Rummagene). Names were converted to human gene symbols, whatever the organism studied; row order is not kept.

Column: Data_Sheet_1.xlsx-ST-5-Unnamed_3
Genes (448): AHSA1, PSME2, TSNAX, TKFC, AGK, KLC2, HSDL2, RBMX, ILF3, SF3B1, STUB1, GNB5, PSMD4, CLIC1, AP3D1, SULT4A1, PYGB, TRA2A, AAK1, ROGDI, DTNA, RAB31, VDAC3, ACLY, PLCD1, RABL6, TMT1A, G6PD, FLII, SPAG9, RO60, HSPB1, GNAS, TSN, CBX1, WFS1, OLFM1, SNPH, CPNE6, UQCRC1, MCAM, AQP4, SSRP1, PRDX1, SRSF1, MECP2, CAB39, MAP6, UBE2O, PGM3, SFPQ, RBM5, RIC8A, MTPN, ANXA11, MYH14, KIF5C, HADHB, HSPA9, CENPU, TPM2, PSIP1, VDAC2, MAPK8IP3, MATR3, CBR3, HMOX2, DKK3, GNAI2, KHSRP, UQCRB, HNRNPD, ACSL1, MYO6, SND1, TMX1, GSTM2, HMGB1, CIRBP, SF3B2, SRSF4, ADD1, COMT, SRP72, MGST1, VDAC1, WDR77, PUF60, OAT, TECR, SPHK2, IGSF8, COPB2, CNTFR, MTM1, SYNJ1, TUFM, PI4KA, PTK2B, RASA1, CPNE3, HNRNPL, MSI2, ACADS, SLC44A2, OGDHL, NPC2, DPP3, DPY30, IDH3G, HNRNPM, SIRPA, GFAP, SYT2, FDX1, DDAH1, ATOX1, RDH13, UBXN1, ACY1, HADHA, S100A6, SERPINA3, UTRN, RBM8A, TOMM22, MT-ATP6, DMXL2, ATP5PD, THY1, ARPC5, MICU3, APOL2, MEGF9, FSD1, GATM, TIAM2, DDX6, UBXN4, VAPB, UQCR11, GRIA3, NONO, VPS28, HACD3, TYRP1, HDGF, HNRNPU, SAE1, ATP5PF, HEBP2, VTI1B, BANF1, CALB2, YKT6, PPT1, EMC2, SDHA, CADM2, PDE1B, FAHD1, RGS7, SRSF3, FARP1, PHB1, CPLX2, KCNA6, ASPG, PHGDH, RGS6, SLC12A7, SRP68, DHX9, ETFA, PARVA, NEK7, PPME1, MTCH2, GALK1, RTCA, PPM1E, PRDX3, SNX17, NRBP2, PYGM, CISD1, RPS4X, LSM3, PHB2, SRSF2, HTRA1, AIFM1, RAP2A, HNRNPK, BDH2, AP3M2, PSD2, FMN2, AMPD3, GPHN, MTCL3, PRKDC, CUL4B, GPNMB, CD47, DNM1L, SLC14A1, SRSF7, SNX9, TLN1, HABP4, PLCB1, ROCK2, LIN7C, RPN1, PCP4, NEBL, FGF12, PPIH, SPART, VAMP1, MTSS2, MAP4, CUTC, ARRB1, MT-CYB, QKI, HNRNPC, OLA1, UFL1, UQCRC2, NSF, UBE2M, FLNC, PCCA, CYCS, FNTA, SYT12, IRGQ, KDSR, EEF2, CSRP1, IDH3A, SFXN1, TPPP3, SUMF2, IDH3B, EVL, PTBP1, MAPT, EEF1A1, BRSK2, NOL3, CMBL, COPS6, AP1B1, IMPA1, SDHB, XRCC5, TF, EIF3H, SNTA1, ISCU, LGI1, ACOT7, CUL3, CYRIB, DLD, PTPRA, MARK1, PPM1F, RBBP4, DNPH1, HNRNPR, RALA, XPOT, NUMA1, PARP1, ADCY2, KPNB1, SYN3, MPP2, CZIB, STX6, SNX6, PON2, TSFM, GNA13, LMNB2, ATG5, PADI2, MAIP1, COX5B, SCD5, SYNPR, MTOR, TJP2, TMX4, RHOC, MMAA, GSTZ1, ITPKB, BAG3, FXYD7, ABCD3, MXRA7, COX5A, ATP6V1D, LMAN1, UMPS, RIN1, PPIL1, TPM3, DCAKD, HSPB6, MTX2, SVOP, GNAO1, FIS1, GPM6B, STX1B, CRYAB, ADH5, HSBP1, SAMM50, MGLL, NFS1, EPS15, XRCC6, ATP5MG, COX7C, CDC42BPA, EIF3C, DMD, LHPP, CHCHD4, TPP2, CNDP2, RTN4, CUL2, GFRA2, KGD4, PLCD3, PMPCB, GNA11, CETN2, PEA15, ELAVL1, CSK, RRAS, TBCE, UBE4A, TMEM35A, COPZ1, AQP1, ADIRF, CDC42EP4, RAB21, FYN, SART3, LIMS1, EIF3K, LCMT1, DECR1, STT3A, APOO, TIMM44, PPP5C, ACSL3, CD99, PRDX6, COPA, WDR7, CHMP5, SLIRP, BROX, KTN1, CNN3, TKT, ECI1, CD44, ANXA1, SCRN1, TLN2, NRBP1, PLPP3, RAB6C, FMR1, DDAH2, CENPV, ACOT9, AP3B2, HYCC2, CALU, PNPO, MLC1, PTGR2, ATP5ME, GSDME, ASPH, PGAM2, TIMM13, PGM2, CRYL1, RPN2, ECI2, CAPG, MT-CO2, TNPO2, SAR1A, ERP44, PMVK, ATP5PO, COX6C, SGTB, FABP5, CPLX1, CDC37, ACSL6, ILF2, SNTB1, PSME1, PLEC, COTL1, HACE1, PDK3, EIF3E, EIF3J, GNAI1, SNRPD3, BCAP31, UQCRH, OPA1, CPNE8, MCU, TTC7B, API5, SNX5, SF3B3, MINK1, STAT3, ERH, PRRT3, MFN2, PIR, KCNA2, WDR1, EFR3B
